Paper: PMC11556994
Gene lists read by software from the paper's tables and supplementary files (Rummagene). Names were converted to human gene symbols, whatever the organism studied; row order is not kept.

Column: cm9-137-2540.nxml-Table_1-Ligand
Genes (8): ICOSLG CD86 PDCD1LG2 CD80 NCR3LG1 CD276 VTCN1 HHLA2

Column: cm9-137-2540.nxml-Table_1-CD
Genes (6): CD86 CD274 ICOSLG PDCD1LG2 CD80 CD276

Column: cm9-137-2540.nxml-Table_1-Also_known_as
Genes (6): HHLA2 PDCD1LG2 CD274 CD86 NCR3LG1 CD80
